Paper: PMC6169431
Source: Rummagene, which extracts columns of genes from supplementary tables. Genes are given as human symbols even where the study used another organism, and not in the table's order.

Column: mmc2.docx-0-GENE
Caption: Supplementary material
Genes (89): PTN AKR1C1 FAS BCL2L11 CRADD E2F1 MDM2 ST7 PDHB RAB3A BHLHE41 FOSL2 BAG1 PKM ABCG1 BBC3 POLA2 BOK MAP2K6 CDKN2A EDA E2F3 RAB5A GSN CASP8 RBL1 RHEB TP53 EGR3 HMOX1 RAN CCND1 JUNB RRAD HRAS VHL RB1 APAF1 IGFBP6 TNFRSF1A CCNA2 STAT4 RAB4A E2F2 IL1R2 CD27 PRB1 MAP2K1 PSIP1 BAX HDAC1 HMGCR BID GADD45A PLS3 EGR1 KEAP1 UHRF1 PMAIP1 RHOA CCNF ABCA1 BIRC2 CDKN1A HK2 CCNE2 MAP3K1 CDK2 TRAF2 RBL2 AGFG1 GCLC BAK1 LRPAP1 CDK1 KDR NQO1 CCNG2 MXD4 NAV3 PFKL BAD CD1D CDC20 GATA3 ATF3 CFLAR NFE2L2 PDGFRA

Column: mmc2.docx-1-Gene
Caption: Supplementary material
Genes (82): EDA PDGFRA NAV3 KDR CD27 PRB1 E2F1 PKM RHEB CDC20 NQO1 HDAC1 HMOX1 VHL RAB5A EGR1 RBL2 BBC3 GSN CCND1 HMGCR APAF1 HK2 RB1 MAP2K1 RAB4A CDK1 RAB3A MDM2 CDK2 PTN BID CDKN2A KEAP1 GADD45A E2F2 IGFBP6 BOK JUNB CCNA2 MAP3K1 GCLC CCNE2 TRAF2 PFKL ST7 RHOA AKR1C1 UHRF1 HRAS PDHB BAK1 TP53 RRAD POLA2 NFE2L2 TNFRSF1A GATA3 LRPAP1 AGFG1 ABCG1 CDKN1A BAG1 RBL1 CXCL13 BAX BHLHE41 BIRC2 STAT4 CFLAR EGR3 PSIP1 CCNG2 BAD CASP8 PLS3 BCL2L11 PMAIP1 FOSL2 E2F3 RAN FAS
